Paper: PMC6202952
Source: Rummagene, which extracts columns of genes from supplementary tables. Genes are given as human symbols even where the study used another organism, and not in the table's order.

Column: Table_8.XLSX-Cluster2_9_spleen1_fpkm-Unnamed_2; Table_8.XLSX-Cluster2_9_spleen1_fpkm-Unnamed_3; Table_8.XLSX-Cluster2_9_spleen1_fpkm-Unnamed_4
Caption: metabolism. Genes with different expression patterns across the seven clusters are shown in Table **S8**  Gene Ontology analysis of seven gene clusters  Click here for additional data file
Genes (6): GADD45A, GPR176, MANBAL, MRPL14, SFTPC, USF3

Column: Table_8.XLSX-Cluster3_10_brain1_fpkm-Unnamed_2; Table_8.XLSX-Cluster3_10_brain1_fpkm-Unnamed_3; Table_8.XLSX-Cluster3_10_brain1_fpkm-Unnamed_4
Caption: metabolism. Genes with different expression patterns across the seven clusters are shown in Table **S8**  Gene Ontology analysis of seven gene clusters  Click here for additional data file
Genes (8): DNASE1L3, INKA2, LY6E, NRBF2, TMEM11, ZFPM2, ZNF134, ZNF668

Column: Table_8.XLSX-Cluster4_7_S_Intestine1_fpkm-Unnamed_2
Caption: metabolism. Genes with different expression patterns across the seven clusters are shown in Table **S8**  Gene Ontology analysis of seven gene clusters  Click here for additional data file
Genes (10): CD83, CR2, HBM, IL11, IL1R1, MARCO, PAX5, RFLNB, S100A12, SLC7A11

Column: Table_8.XLSX-Cluster4_7_S_Intestine1_fpkm-Unnamed_3; Table_8.XLSX-Cluster4_7_S_Intestine1_fpkm-Unnamed_4
Caption: metabolism. Genes with different expression patterns across the seven clusters are shown in Table **S8**  Gene Ontology analysis of seven gene clusters  Click here for additional data file
Genes (14): CD1A, CD83, CR2, GPS2, HBM, IL11, IL1R1, MARCO, MZT2A, PAX5, RFLNB, S100A12, SLC7A11, TNRC6A

Column: Table_8.XLSX-Cluster7_5_Lung1_fpkm-Unnamed_2
Caption: metabolism. Genes with different expression patterns across the seven clusters are shown in Table **S8**  Gene Ontology analysis of seven gene clusters  Click here for additional data file
Genes (60): ADAM23, AMPH, APBA2, ARHGEF4, BCAN, BCAS1, BRINP1, BRINP2, BRINP3, CACNG2, CADM3, CAMK2B, CDH22, CLDN11, CLSTN3, CNTNAP4, CPNE5, CRMP1, CYP46A1, DCLK1, DCLK3, DDN, ELOVL2, FADS2, FSD1, FXYD7, GABRA1, GABRD, GAP43, GRIA1, HCN2, KCNQ2, LGI2, MMP17, MOG, MPPED1, MT3, NACAD, NRCAM, OLFM2, OPRL1, PACSIN1, PPP1R1A, PTPRZ1, RAB3A, RIMS2, RUNDC3A, SH3GL3, SHD, SLC1A2, SLC30A3, SLC6A1, SLITRK3, STMN2, SULT4A1, SYN1, TENM2, TMEM132B, TTYH1, WASF1

Column: Table_8.XLSX-Cluster7_5_Lung1_fpkm-Unnamed_3; Table_8.XLSX-Cluster7_5_Lung1_fpkm-Unnamed_4
Caption: metabolism. Genes with different expression patterns across the seven clusters are shown in Table **S8**  Gene Ontology analysis of seven gene clusters  Click here for additional data file
Genes (73): ADAM23, ADGRL3, AGT, AMPH, APBA2, ARHGEF4, BCAN, BCAS1, BRINP1, BRINP2, BRINP3, CABP1, CACNG2, CADM3, CAMK2B, CDH22, CLDN11, CLSTN3, CNTNAP4, CPNE5, CRMP1, CTNND2, CYP46A1, DCLK1, DCLK3, DDN, DPP6, ELOVL2, FADS2, FSD1, FXYD7, GABRA1, GABRD, GAP43, GRIA1, HCN2, HS3ST2, HS6ST2, KCNQ2, LGI2, LMTK3, LRRC4B, MMP17, MOG, MPPED1, MT3, NACAD, NRCAM, NTM, OLFM2, OPRL1, PACSIN1, PPP1R1A, PTPRZ1, RAB3A, RALYL, RIMS2, RUNDC3A, SH3GL3, SHD, SLC1A2, SLC30A3, SLC6A1, SLITRK3, SNAP91, STMN2, SULT4A1, SYN1, TCEAL2, TENM2, TMEM132B, TTYH1, WASF1

Column: Table_8.XLSX-Cluster9_10heart1_fpkm-Unnamed_2; Table_8.XLSX-Cluster9_10heart1_fpkm-Unnamed_3; Table_8.XLSX-Cluster9_10heart1_fpkm-Unnamed_4
Caption: metabolism. Genes with different expression patterns across the seven clusters are shown in Table **S8**  Gene Ontology analysis of seven gene clusters  Click here for additional data file
Genes (6): ADORA2A, FGB, FGG, SERPINA1, ZNF605, ZNF613

Column: Table_8.XLSX-Cluster10_6_S_intestine1_fpkm-Unnamed_37; Table_8.XLSX-Cluster10_6_S_intestine1_fpkm-Unnamed_39
Caption: metabolism. Genes with different expression patterns across the seven clusters are shown in Table **S8**  Gene Ontology analysis of seven gene clusters  Click here for additional data file
Genes (8): ACOX2, AQP1, DGAT2, ELOVL6, FGF19, GATM, HAAO, IDI1

Column: Table_5.XLSX-KEGG_pathway-lung-Unnamed_10; Table_5.XLSX-KEGG_pathway-lung-Unnamed_12
Caption: GOseq R package. The enriched GO terms of each tissue are shown in Table **S5**  Functional enrichment analysis of DEGs in various cat tissues  Click here for additional data file
Genes (5): COL2A1, COL3A1, DERL1, PARS2, POLE4

Column: Table_4.XLSX-Brain_DEGs-Unnamed_1
Caption: and spleen (80 genes) (Figure 1). DEGs of each tissue are listed in Table **S4**  Differentially expressed genes in various cat tissues  Click here for additional data file
Genes (76): APH1A, BDH2, CCDC174, CCNG1, CNST, CYTH3, DCAKD, DERL1, DUSP4, DYRK2, EIF3J, EIF4E3, ELAVL2, ELMOD1, ENTPD5, FAF2, FAM174A, FICD, GASK1B, GCC1, GOLT1B, GRPEL1, HES1, HSDL1, IER3, INKA2, KDSR, LY6E, LYSMD3, MRPL15, MRPL32, MRPS16, MSL2, NIT1, NQO2, NRBF2, OTUB1, PHOSPHO2, PIK3CD, PLAGL1, PLPP1, PRPF38B, PRRG3, PTRHD1, RAB10, RAB18, RAMAC, RBM24, REPIN1, RND3, S100B, SDR42E1, SETBP1, SLC25A36, SLC30A4, SLC39A3, SLC71A2, STXBP6, TBC1D20, TIMM8B, TMBIM1, TMEM11, TTC4, UBE2J1, USF3, VAMP7, VSTM2B, YWHAQ, ZBTB7C, ZFAND5, ZFPM2, ZNF112, ZNF16, ZNF436, ZNF566, ZNF792

Column: Table_4.XLSX-Brain_DEGs-Unnamed_7
Caption: and spleen (80 genes) (Figure 1). DEGs of each tissue are listed in Table **S4**  Differentially expressed genes in various cat tissues  Click here for additional data file
Genes (87): ABTB3, APH1A, ARPIN, BDH2, CCDC174, CCNG1, CNST, CYTH3, DCAKD, DERL1, DUSP4, DYRK2, EIF3J, EIF4E3, ELAVL2, ELMOD1, ENTPD5, FAF2, FAM174A, FICD, GASK1B, GCC1, GOLT1B, GRPEL1, H2BC12, HES1, HSDL1, HSPE1-MOB4, IER3, INKA2, KDSR, LRRC26, LY6E, LYSMD3, MED13L, MOBP, MRPL15, MRPL32, MRPS16, MSL2, MYO1E, NAV2, NIT1, NQO2, NRBF2, OTUB1, PDCD7, PHOSPHO2, PIK3CD, PLAGL1, PLPP1, PRPF38B, PRRG3, PTRHD1, RAB10, RAB18, RAMAC, RBM24, REPIN1, RND3, S100B, SDR42E1, SETBP1, SLC25A36, SLC30A4, SLC39A3, SLC71A2, STXBP6, TBC1D20, TIMM8B, TMBIM1, TMEM11, TNRC6A, TTC4, UBE2J1, USF3, VAMP7, VSTM2B, YWHAQ, ZBTB7C, ZFAND5, ZFPM2, ZNF112, ZNF16, ZNF436, ZNF566, ZNF792

Column: Table_4.XLSX-Brain_DEGs-Unnamed_8
Caption: and spleen (80 genes) (Figure 1). DEGs of each tissue are listed in Table **S4**  Differentially expressed genes in various cat tissues  Click here for additional data file
Genes (88): ABTB3, APH1A, ARPIN, BDH2, CCDC174, CCNG1, CNST, CYTH3, DCAKD, DERL1, DUSP4, DYRK2, EIF3J, EIF4E3, ELAVL2, ELMOD1, ENTPD5, FAF2, FAM174A, FICD, GASK1B, GCC1, GOLT1B, GRPEL1, H2BC12, H2BC7, HES1, HSDL1, HSPE1-MOB4, IER3, INKA2, KDSR, LRRC26, LY6E, LYSMD3, MED13L, MOBP, MRPL15, MRPL32, MRPS16, MSL2, MYO1E, NAV2, NIT1, NQO2, NRBF2, OTUB1, PDCD7, PHOSPHO2, PIK3CD, PLAGL1, PLPP1, PRPF38B, PRRG3, PTRHD1, RAB10, RAB18, RAMAC, RBM24, REPIN1, RND3, S100B, SDR42E1, SETBP1, SLC25A36, SLC30A4, SLC39A3, SLC71A2, STXBP6, TBC1D20, TIMM8B, TMBIM1, TMEM11, TNRC6A, TTC4, UBE2J1, USF3, VAMP7, VSTM2B, YWHAQ, ZBTB7C, ZFAND5, ZFPM2, ZNF112, ZNF16, ZNF436, ZNF566, ZNF792

Column: Table_4.XLSX-Heart_DEGs-Unnamed_1
Caption: and spleen (80 genes) (Figure 1). DEGs of each tissue are listed in Table **S4**  Differentially expressed genes in various cat tissues  Click here for additional data file
Genes (88): ABRA, ACBD6, ACTA1, ADAM11, ADAMTS2, ADORA2A, AEBP1, ALB, ASB7, CBFA2T2, CCDC174, CCDC51, CCDC80, CD74, CDR2L, CIITA, CNTFR, COA7, COL15A1, COL1A1, COL1A2, COL3A1, COL5A2, COL5A3, COL6A1, COL6A2, COMT, CPZ, DAD1, DMAC1, ENO3, EPYC, ERCC6L, FAM180A, FBLN2, FEM1B, FTO, FUNDC2, GABPA, GBP5, GRAMD2B, HES1, IDO1, IER3, IGFBP6, KCNIP2, KIAA1958, LARP1, LTBP4, MAP2K1, MFAP4, MFAP5, MYL7, MYO15A, NDRG3, NDUFAF4, OSBP, PARS2, PDE7B, PDF, PELI1, PHOSPHO2, PI16, RGS4, RPS29, RRM2B, SCARA5, SEMA3A, SERPINA1, SLC25A36, SLC30A4, SLC9A6, SPARC, SSC5D, STBD1, SUSD6, THBS4, TIMP2, TLR8, TMED1, TMED5, TUBB1, USF3, USPL1, ZNF365, ZNF395, ZNF605, ZNHIT3

Column: Table_4.XLSX-Heart_DEGs-Unnamed_7; Table_4.XLSX-Heart_DEGs-Unnamed_8
Caption: and spleen (80 genes) (Figure 1). DEGs of each tissue are listed in Table **S4**  Differentially expressed genes in various cat tissues  Click here for additional data file
Genes (106): ABRA, ACBD6, ACTA1, ADAM11, ADAMTS2, ADORA2A, AEBP1, ALB, ARPC3, ASB7, CBFA2T2, CCDC174, CCDC3, CCDC51, CCDC80, CD74, CDR2L, CIITA, CNTFR, COA7, COL15A1, COL1A1, COL1A2, COL3A1, COL5A1, COL5A2, COL5A3, COL6A1, COL6A2, COMT, CPZ, DAD1, DMAC1, ENO3, EPYC, ERCC6L, FAM180A, FBLN2, FEM1B, FTO, FUNDC2, GABPA, GBP1, GBP5, GBP6, GRAMD2B, HES1, HLA-A, HLA-DRA, HP, IDO1, IER3, IGFBP6, KCNIP2, KIAA1958, LARP1, LCN2, LTBP4, MAP2K1, MED13L, MFAP4, MFAP5, MOGAT1, MYL7, MYO15A, NDRG3, NDUFAF4, NUDT16, OSBP, PARS2, PDE7B, PDF, PELI1, PHOSPHO2, PI16, RGS4, RPS29, RRM2B, SCARA5, SEMA3A, SERPINA1, SLC25A36, SLC30A4, SLC9A6, SPARC, SREK1, SSC5D, STBD1, SUSD6, THBS4, TIMD4, TIMP2, TLR8, TMED1, TMED5, TMEM168, TUBB1, USF3, USPL1, YAF2, ZNF200, ZNF365, ZNF395, ZNF605, ZNHIT3, ZSCAN25

Column: Table_4.XLSX-Liver_DEGs-Unnamed_1
Caption: and spleen (80 genes) (Figure 1). DEGs of each tissue are listed in Table **S4**  Differentially expressed genes in various cat tissues  Click here for additional data file
Genes (116): ABCA3, ACE2, ACOT11, ADCY1, AMT, ANKFN1, ANKRD46, ARCN1, ARFGEF3, ARRDC4, BTBD7, C1QC, CA2, CA3, CAVIN2, CELSR2, CES1, CGREF1, CITED1, CLEC12A, COL1A1, CPZ, CXCL10, CXCL9, CYP7A1, DMAC1, FA2H, FAM169A, FXYD1, GBA3, GBP5, GKN2, GLS2, GREM2, H6PD, HADH, HAO2, HES1, HLA-DMA, HSD17B14, HYPK, IDO1, IGF1, IGFBP1, IGFBP5, IL1R1, KCNMB4, KIAA1191, LEAP2, MAPK13, MEF2A, MEP1A, METTL25B, MGLL, MMP7, MRM1, MSMO1, MX1, NAAA, NAMPT, NDRG2, NECTIN1, NPFFR2, PARVB, PCTP, PHOSPHO2, POLR1G, PRELP, PRG3, PSEN1, PSMB9, RAB15, RAMP2, RASD1, RELB, RHOD, RMND5A, RRP1, RRP12, RRP15, RRP36, RRP7A, RRP9, SBDS, SC5D, SDS, SEC14L2, SLC16A12, SLC17A4, SLC17A9, SLC35A3, SLC37A1, SLC39A8, SOCS2, SOCS3, SORT1, ST3GAL1, ST6GALNAC2, STEAP3, TAX1BP3, TCEA3, TCF21, TCN1, TFRC, TIMM8A, TIMM8B, TMEM171, TNFRSF6B, TRIM26, TSC22D1, TSPAN33, UGP2, ZNF425, ZNF517, ZNF527, ZSCAN21

Column: Table_4.XLSX-Liver_DEGs-Unnamed_7; Table_4.XLSX-Liver_DEGs-Unnamed_8
Caption: and spleen (80 genes) (Figure 1). DEGs of each tissue are listed in Table **S4**  Differentially expressed genes in various cat tissues  Click here for additional data file
Genes (141): ABCA3, ACE2, ACOT11, ADCY1, AMT, ANKFN1, ANKRD46, ARCN1, ARFGEF3, ARRDC4, BTBD7, C1QC, CA2, CA3, CAVIN2, CCDC3, CCDC71, CELSR2, CES1, CGREF1, CHI3L1, CITED1, CLEC12A, CMTM4, CNEP1R1, COL1A1, CPZ, CRADD, CXCL10, CXCL9, CYP7A1, DIO1, DMAC1, EMG1, FA2H, FAM169A, FCGBP, FGGY, FXYD1, GATC, GBA3, GBP1, GBP5, GBP6, GKN2, GLS2, GREM2, H2BC12, H6PD, HADH, HAO2, HES1, HLA-A, HLA-DMA, HSD17B14, HYPK, IDO1, IFIT1, IGF1, IGFBP1, IGFBP5, IL1R1, KCNMB4, KIAA1191, LCN2, LEAP2, MAPK13, MEF2A, MEP1A, METTL25B, MGLL, MMP7, MRM1, MSMO1, MUC5B, MX1, NAAA, NAMPT, NAV2, NDRG2, NECTIN1, NME2, NPFFR2, NUDT16, PARVB, PCTP, PEBP4, PHOSPHO2, POLR1G, PRELP, PRG3, PRODH, PSEN1, PSMB9, PXDNL, RAB15, RAMP2, RASD1, RELB, RHOD, RMND5A, RRP1, RRP12, RRP15, RRP36, RRP7A, RRP9, SBDS, SC5D, SDS, SEC14L2, SLC16A12, SLC17A4, SLC17A9, SLC35A3, SLC37A1, SLC39A8, SOCS2, SOCS3, SORT1, ST3GAL1, ST6GALNAC2, STEAP3, TAX1BP3, TCEA3, TCF21, TCN1, TFRC, TIMM8A, TIMM8B, TMEM171, TNFRSF6B, TNXB, TRIM26, TSC22D1, TSPAN33, UGP2, ZNF425, ZNF517, ZNF527, ZSCAN21

Column: Table_4.XLSX-Lung_DEGs-Unnamed_1
Caption: and spleen (80 genes) (Figure 1). DEGs of each tissue are listed in Table **S4**  Differentially expressed genes in various cat tissues  Click here for additional data file
Genes (126): ADCY1, ADD2, ADGRB3, AGAP2, AKAP12, ANK2, ANP32E, APBA2, APOD, ARK2N, ATXN10, B3GNT7, BCAS1, BEND6, BRINP1, CACNA1B, CADM3, CALU, CAMK2B, CCDC127, CDC42, CDH20, CDKN1A, CHD5, CHGA, CHGB, CHN1, CISH, CLEC4F, CLSTN3, COL2A1, COL3A1, CPE, CPNE5, CRK, CRMP1, CTXN1, CXCL10, CXCL11, CXCL9, DBH, DERL1, DOCK3, DYNC1I1, EEF1A2, ENO2, FADS2, FAIM2, FBXL16, FEZ1, GAP43, GBP5, GFAP, GJC3, GRIN1, HOMEZ, IDO1, INSYN1, IPCEF1, KIF5C, LYSMD3, MAG, MAP1B, MAPK10, MAPK8IP2, MAST1, MBP, MGAT5B, MMP8, MOG, MRPS6, MT-ND2, MT3, NACAD, NCALD, NCAM2, NDRG4, NFASC, NPNT, NRCAM, OLFM2, PACSIN1, PARS2, PCSK1N, PGRMC1, PLCH2, POLE4, PPP2R2B, PRKCG, PSD, PTPRZ1, RAB18, RAB3A, RASSF2, REEP2, RGS7, RTN1, RUNDC3A, S100A2, SAMD8, SCG3, SCG5, SCN1B, SH3GL2, SLC25A36, SNX10, SPOCK1, SPTBN4, STMN2, STMN4, STX1A, SYN1, SYP, TF, TMEM130, TMEM132B, TMEM69, TOPORS, TRIQK, TTYH1, TUBB2A, TUBB4A, UGT8, WARS1, WASF1, ZNF529

Column: Table_4.XLSX-Lung_DEGs-Unnamed_7
Caption: and spleen (80 genes) (Figure 1). DEGs of each tissue are listed in Table **S4**  Differentially expressed genes in various cat tissues  Click here for additional data file
Genes (141): ACOT7, ADCY1, ADD2, ADGRB3, AGAP2, AGT, AKAP12, ANK2, ANP32E, APBA2, APOD, ARK2N, ATXN10, B3GNT7, BCAS1, BEND6, BRINP1, CACNA1B, CADM3, CALU, CAMK2B, CCDC127, CCDC3, CD1A, CDC42, CDH20, CDKN1A, CHD5, CHGA, CHGB, CHN1, CISH, CLEC4F, CLSTN3, COL2A1, COL3A1, CPE, CPNE5, CRK, CRMP1, CTXN1, CXCL10, CXCL11, CXCL9, DBH, DERL1, DOCK3, DPP6, DYNC1I1, EEF1A2, ENO2, FADS2, FAIM2, FBXL16, FEZ1, GAP43, GBP1, GBP5, GBP6, GFAP, GJC3, GRIN1, HOMEZ, IDO1, INSYN1, IPCEF1, KIF5C, LRRC4B, LYSMD3, MAG, MAP1B, MAPK10, MAPK8IP2, MAST1, MBP, MGAT5B, MMP8, MOG, MORF4L1, MRPS6, MT-ND2, MT3, NACAD, NCALD, NCAM2, NDRG4, NFASC, NPNT, NRCAM, NTM, OLFM2, PACSIN1, PARS2, PCSK1N, PGRMC1, PLCH2, POLE4, PPP2R2B, PRKCG, PSD, PTPRZ1, RAB18, RAB3A, RASSF2, REEP2, RGS7, RTN1, RUNDC3A, S100A2, SAMD8, SCG3, SCG5, SCN1B, SH3GL2, SLC25A36, SNAP91, SNX10, SPOCK1, SPTBN4, STMN1, STMN2, STMN4, STX1A, SYN1, SYP, TF, TMEM130, TMEM132B, TMEM69, TMT1A, TOPORS, TRIQK, TTYH1, TUBB2A, TUBB4A, UGT8, WARS1, WASF1, YAP1, ZNF529, ZSCAN25

Column: Table_4.XLSX-Lung_DEGs-Unnamed_8
Caption: and spleen (80 genes) (Figure 1). DEGs of each tissue are listed in Table **S4**  Differentially expressed genes in various cat tissues  Click here for additional data file
Genes (139): ACOT7, ADCY1, ADD2, ADGRB3, AGAP2, AGT, AKAP12, ANK2, ANP32E, APBA2, APOD, ARK2N, ATXN10, B3GNT7, BCAS1, BEND6, BRINP1, CACNA1B, CADM3, CALU, CAMK2B, CCDC127, CCDC3, CD1A, CDC42, CDH20, CDKN1A, CHD5, CHGA, CHGB, CHN1, CISH, CLEC4F, CLSTN3, COL2A1, COL3A1, CPE, CPNE5, CRK, CRMP1, CTXN1, CXCL10, CXCL11, CXCL9, DBH, DERL1, DOCK3, DPP6, DYNC1I1, EEF1A2, ENO2, FADS2, FAIM2, FBXL16, FEZ1, GAP43, GBP1, GBP5, GBP6, GFAP, GJC3, GRIN1, IDO1, INSYN1, IPCEF1, KIF5C, LRRC4B, LYSMD3, MAG, MAP1B, MAPK10, MAPK8IP2, MAST1, MBP, MGAT5B, MMP8, MOG, MORF4L1, MRPS6, MT3, NACAD, NCALD, NCAM2, NDRG4, NFASC, NPNT, NRCAM, NTM, OLFM2, PACSIN1, PARS2, PCSK1N, PGRMC1, PLCH2, POLE4, PPP2R2B, PRKCG, PSD, PTPRZ1, RAB18, RAB3A, RASSF2, REEP2, RGS7, RTN1, RUNDC3A, S100A2, SAMD8, SCG3, SCG5, SCN1B, SH3GL2, SLC25A36, SNAP91, SNX10, SPOCK1, SPTBN4, STMN1, STMN2, STMN4, STX1A, SYN1, SYP, TF, TMEM130, TMEM132B, TMEM69, TMT1A, TOPORS, TRIQK, TTYH1, TUBB2A, TUBB4A, UGT8, WARS1, WASF1, YAP1, ZNF529, ZSCAN25

Column: Table_4.XLSX-Small_intestine_DEGs-Unnamed_1
Caption: and spleen (80 genes) (Figure 1). DEGs of each tissue are listed in Table **S4**  Differentially expressed genes in various cat tissues  Click here for additional data file
Genes (99): ABCG2, ABCG5, ABCG8, ACOD1, ACOX2, ALDH1L2, ANPEP, APMAP, APOA1, APOA2, APOH, AQP1, AQP8, ASNS, ASS1, BBOX1, BMP4, C1QC, CCDC127, CD36, CD83, CDIPT, CES2, CFHR5, CH25H, CYP1A2, CYP2F1, DGAT2, DLK2, ENO4, ENPP2, ENPP6, F2, FGF19, FOSL1, GABRQ, GSDME, GUCA2B, HAAO, HES1, IDO1, IL1R1, JADE2, KBTBD2, KCTD20, KMO, KRT17, LRRC59, MAMDC4, MED18, MEP1B, MRPS6, MS4A10, MTHFD2, MXD1, NEURL3, NIBAN1, NOCT, NOSTRIN, NQO1, OLFM1, OTC, PDK4, PHF13, PHOSPHO2, PID1, PLEKHO1, PNLIPRP2, PYCR1, RAB10, RAB17, RAB40C, RFLNB, SDR42E1, SIGMAR1, SLC10A1, SLC15A1, SLC1A4, SLC22A13, SLC30A4, SLC5A12, SLC5A4, SLC6A20, SLC7A11, SLC7A5, SMOX, SOCS3, SPP1, SPTBN5, TM4SF4, TMPRSS3, TNFRSF6B, TNS4, UCP3, UGT1A1, WARS1, ZNF16, ZNF32, ZNF784

Column: Table_4.XLSX-Small_intestine_DEGs-Unnamed_7
Caption: and spleen (80 genes) (Figure 1). DEGs of each tissue are listed in Table **S4**  Differentially expressed genes in various cat tissues  Click here for additional data file
Genes (109): ABCG2, ABCG5, ABCG8, ACOD1, ACOX2, ALDH1L2, ANPEP, APMAP, APOA1, APOA2, APOH, AQP1, AQP8, ASNS, ASS1, BBOX1, BMP4, C1QC, CCDC127, CD1A, CD36, CD83, CDIPT, CES2, CFHR5, CH25H, CYP1A2, CYP2A6, CYP2F1, CYP3A4, DGAT2, DLK2, ENO4, ENPP2, ENPP6, F2, FGF19, FOSL1, GABRQ, GIMAP7, GSDME, GUCA2B, HAAO, HES1, HRH3, IDO1, IL1R1, JADE2, KBTBD2, KCTD20, KMO, KRT17, LRRC59, MAMDC4, MED18, MEP1B, MINPP1, MRPS6, MS4A10, MTHFD2, MXD1, NEURL3, NIBAN1, NOCT, NOSTRIN, NQO1, OLFM1, OTC, PDK4, PHF13, PHOSPHO2, PID1, PLEKHO1, PNLIPRP2, PYCR1, RAB10, RAB17, RAB40C, RFLNB, RNF135, SDR42E1, SIGMAR1, SLC10A1, SLC15A1, SLC1A4, SLC22A13, SLC30A4, SLC5A12, SLC5A4, SLC6A20, SLC7A11, SLC7A3, SLC7A5, SMOX, SOCS3, SPP1, SPTBN5, STIMATE-MUSTN1, TM4SF4, TMC3, TMPRSS3, TNFRSF6B, TNS4, UCP3, UGT1A3, WARS1, ZNF16, ZNF32, ZNF784

Column: Table_4.XLSX-Small_intestine_DEGs-Unnamed_8
Caption: and spleen (80 genes) (Figure 1). DEGs of each tissue are listed in Table **S4**  Differentially expressed genes in various cat tissues  Click here for additional data file
Genes (109): ABCG2, ABCG5, ABCG8, ACOD1, ACOX2, ALDH1L2, ANPEP, APMAP, APOA1, APOA2, APOH, AQP1, AQP8, ASNS, ASS1, BBOX1, BMP4, C1QC, C4orf54, CCDC127, CD1A, CD36, CD83, CDIPT, CES2, CFHR5, CH25H, CYP1A2, CYP2A6, CYP2F1, CYP3A4, DGAT2, DLK2, ENO4, ENPP2, ENPP6, F2, FGF19, FOSL1, GABRQ, GIMAP7, GSDME, GUCA2B, HAAO, HES1, HRH3, IDO1, IL1R1, JADE2, KBTBD2, KCTD20, KMO, KRT17, LRRC59, MAMDC4, MED18, MEP1B, MINPP1, MRPS6, MS4A10, MTHFD2, MXD1, NEURL3, NIBAN1, NOCT, NOSTRIN, NQO1, OLFM1, OTC, PDK4, PHF13, PHOSPHO2, PID1, PLEKHO1, PNLIPRP2, PYCR1, RAB10, RAB17, RAB40C, RFLNB, RNF135, SDR42E1, SIGMAR1, SLC10A1, SLC15A1, SLC1A4, SLC22A13, SLC30A4, SLC5A12, SLC5A4, SLC6A20, SLC7A11, SLC7A3, SLC7A5, SMOX, SOCS3, SPP1, SPTBN5, STIMATE-MUSTN1, TM4SF4, TMC3, TMPRSS3, TNFRSF6B, TNS4, UCP3, WARS1, ZNF16, ZNF32, ZNF784

Column: Table_4.XLSX-Spleen_DEGs-Unnamed_1
Caption: and spleen (80 genes) (Figure 1). DEGs of each tissue are listed in Table **S4**  Differentially expressed genes in various cat tissues  Click here for additional data file
Genes (65): ABT1, ACOD1, ADGRE1, ANP32E, APMAP, ARL6IP1, ARMC10, ATP1A3, BTBD3, CCNY, CDIPT, CHAC2, COL3A1, COMT, CXCL9, DPP8, EFNB1, EPB41, FAM174A, GABPA, GBP5, GMFB, GPNMB, GPR176, HYLS1, IDO1, KAZALD1, KCNAB2, KCNK3, KPNA3, LRRC8E, MMP8, MT-ND5, NANP, NDUFAF4, NOP10, ORAI1, PDE12, PEX12, PHOSPHO2, PRG3, PTRHD1, RAB18, RAB3D, RAB40C, RPRD1B, S100A12, SNX10, SPP1, STX12, TAGLN2, TCEA2, TIMP2, TKTL1, TMED1, TMED4, TMEM192, TMEM267, TRIM11, TSPAN2, USF3, VCPIP1, WSB2, ZDHHC24, ZSCAN22

Column: Table_4.XLSX-Spleen_DEGs-Unnamed_7
Caption: and spleen (80 genes) (Figure 1). DEGs of each tissue are listed in Table **S4**  Differentially expressed genes in various cat tissues  Click here for additional data file
Genes (71): ABT1, ACOD1, ADGRE1, ANP32E, APMAP, ARL6IP1, ARMC10, ATP1A3, BTBD3, CCNY, CDIPT, CHAC2, CMPK2, COL3A1, COMT, CXCL9, DPP8, EFNB1, EPB41, FAM174A, GABPA, GBP5, GBP6, GMFB, GPNMB, GPR176, HYLS1, IDO1, IPO8, KAZALD1, KCNAB2, KCNK3, KPNA3, LRRC8E, MMP8, MT-ND5, NANP, NDUFAF4, NOP10, ORAI1, PDE12, PEX12, PHOSPHO2, PRG3, PTRHD1, RAB18, RAB3D, RAB40C, RPL39L, RPRD1B, S100A12, SCUBE1, SNX10, SPP1, STX12, TAGLN2, TCEA2, TIMP2, TKTL1, TMED1, TMED4, TMEM192, TMEM267, TMTC2, TRIM11, TSPAN2, USF3, VCPIP1, WSB2, ZDHHC24, ZSCAN22

Column: Table_4.XLSX-Spleen_DEGs-Unnamed_8
Caption: and spleen (80 genes) (Figure 1). DEGs of each tissue are listed in Table **S4**  Differentially expressed genes in various cat tissues  Click here for additional data file
Genes (69): ABT1, ACOD1, ADGRE1, ANP32E, APMAP, ARL6IP1, ARMC10, ATP1A3, BTBD3, CCNY, CDIPT, CHAC2, CMPK2, COL3A1, COMT, CXCL9, DPP8, EFNB1, EPB41, FAM174A, GABPA, GBP5, GBP6, GMFB, GPNMB, GPR176, HYLS1, IDO1, IPO8, KAZALD1, KCNAB2, KCNK3, KPNA3, LRRC8E, MMP8, NANP, NDUFAF4, NOP10, PDE12, PEX12, PHOSPHO2, PRG3, PTRHD1, RAB18, RAB3D, RAB40C, RPL39L, RPRD1B, S100A12, SCUBE1, SNX10, SPP1, STX12, TAGLN2, TCEA2, TIMP2, TKTL1, TMED1, TMED4, TMEM192, TMEM267, TMTC2, TRIM11, TSPAN2, USF3, VCPIP1, WSB2, ZDHHC24, ZSCAN22

Column: fimmu-09-02403.nxml--Gene
Caption: performed under the following conditions: 2 min at 95°C, 40 cycles of 95°C for **1**  Gene names and primers used in qRT-PCR analysisADAM11APOA2MEP1AENO4IGFIGKN2GBP5OAS1IDO1PI16ACTG2ANKFN1GAPDH
Genes (13): ACTG2, ADAM11, ANKFN1, APOA2, ENO4, GAPDH, GBP5, GKN2, IDO1, IGF1, MEP1A, OAS1, PI16
